Paper: PMC6915956
Source: Rummagene, which extracts columns of genes from supplementary tables. Genes are given as human symbols even where the study used another organism, and not in the table's order.

Column: 13287_2019_Article_1518.nxml--Candidate_gene
Caption: subsequently facilitating the process of cell apoptosis, ultimately leading to deterioration in pulmonary function [8**2**]  Research regarding application of gene modified MSCs in preclinical ARDS modelsCXCR4EP2sST2ACE2KGFHGFAng-1MnSODHO-1
Genes (5): ACE2, CXCR4, FGF7, HGF, HMOX1
